Gene lists read by software from the paper's tables and supplementary files (Rummagene). Names were converted to human gene symbols, whatever the organism studied; row order is not kept.

Genes (108): DNAJB14, HSPA14, NOX4, SEC63, DNAJC15, DNAJC2, PRDX5, DNAJA2, DNAJC3, DNAJB12, HSPA8, GSTT1, HSPE1, HSP90AB1, DUOX2, HSPA5, CCT3, CAT, DNAJC30, HSPA12A, DNAJC12, DNAJA4, TXN, DNAJB2, DNAJC1, DNAJA1, BBS12, HSPB3, DNAJC13, DNAJC16, GAK, DNAJB5, SOD3, DNAJC18, CCT6A, DNAJB11, HSPA1B, DNAJC6, HSPA4, GSS, CCT4, DNAJB4, DNAJC11, HSPB2, HSPA12B, DNAJB7, DNAJC25, DNAJC19, TXN2, TRAP1, SACS, TCP1, HSCB, CCT8, HYOU1, DNAJC4, DNAJC24, DNAJC8, GPX8, NOX5, HSPH1, DNAJB1, NFE2L2, HSPA6, BBS10, DNAJC27, HSPB7, PRDX6, HSPB1, DNAJB9, GPX1, DNAJC14, DNAJA3, DNAJC5B, DNAJB6, HSPB9, DNAJC9, GSTM1, DNAJC17, GPX3, HSPA1L, DNAJC28, GPX2, DUOX1, PRDX3, PRDX2, CCT2, DNAJC5, DNAJB13, DNAJC22, DNAJC7, MKKS, PRDX1, SOD1, HSPA13, DNAJC10, SOD2, CCT7, HSPA4L, HSPA1A, HSPB8, HSPD1, GPX4, HSPA2, HSPA9, DNAJC21, HSPB6, CCT6B
Column: mmc2.xlsx-COAD-Hugo_Symbol
Caption: Data S2. Correlation co-efficients between methylation and gene expression for patients at progressing stages of colorectal adenocarcinoma (COAD), oesophageal carcinoma (ESCA) and stomach adenocarcinoma sets (STAD), ordered as depicted in Figs. 5A, 5B and 5C

Genes (108): DNAJC24, DNAJC3, GPX4, TRAP1, HSPB2, DNAJB14, HSPE1, BBS10, DNAJC18, HSPA13, DNAJB6, DNAJA1, HSPB7, HSPA4, CCT2, DNAJC25, HSPA1L, DNAJC22, CCT4, DNAJB4, GAK, DNAJA2, GSTM1, HSPD1, HSPB1, DNAJC21, CCT7, HSPB3, MKKS, CRYAA, SOD2, DNAJB7, DNAJC13, DNAJC11, NOX4, GSTT1, SOD1, HSPA1B, HSPB6, TXN, DNAJB2, HSPA5, PRDX1, HSPA8, PRDX3, HSP90B1, HSPA9, DNAJC28, SOD3, DNAJC2, DNAJC19, CCT5, DNAJC7, DNAJC15, DNAJC27, CRYAB, SEC63, CCT8, PRDX5, HSCB, HSPA2, DNAJC5B, TXN2, NFE2L2, HYOU1, DNAJC9, GPX3, SACS, DNAJC6, DNAJB13, DNAJC5, DNAJB12, DNAJC10, HSP90AB1, HSPA12B, DNAJC17, GPX8, DNAJC16, DNAJA4, DNAJC8, GSS, HSPA1A, DNAJB5, DNAJB1, CAT, HSPB9, DNAJC30, DNAJC14, HSPA4L, CCT6A, BBS12, HSPA6, HSPB8, DNAJC4, PRDX6, CCT6B, GPX2, HSP90AA1, HSPA14, TCP1, HSPH1, CCT3, PRDX2, GPX1, DNAJC12, DNAJA3, DNAJC1, HSPA12A
Column: mmc2.xlsx-ESCA-Hugo_Symbol

Genes (109): DNAJC16, DNAJB1, NOX5, HSPA4L, DNAJC7, DNAJC14, HSPB3, DNAJC4, DNAJC1, HSP90AA1, DNAJC2, HSPB1, BBS10, DNAJC12, DNAJA4, DNAJA2, TCP1, HSPA12A, PRDX1, HSPA4, DNAJB12, DNAJC9, SOD2, HSPA6, GPX4, CCT4, SEC63, NOX4, HSPE1, HSPA8, HSPB9, GAK, HSPA1B, PRDX5, DNAJC28, GPX1, DNAJB11, SACS, DNAJC3, DNAJB14, HSPB7, DNAJC17, DNAJB5, SOD3, NFE2L2, GSS, DNAJC10, HSPA9, HSPB6, HSPA13, GPX8, DNAJC5, MKKS, DNAJC21, DNAJC6, BBS12, HSPA1A, HSCB, DNAJC8, DNAJB7, CCT7, DNAJC13, DNAJB4, GSTT1, HSPA14, HYOU1, DNAJA1, DNAJB13, GSTM1, DNAJB2, GPX2, IFT25, DNAJC30, HSPB8, DNAJC27, DNAJC18, DNAJB6, PRDX2, HSP90B1, HSPA2, PRDX6, TXN, DUOX2, HSPA12B, CCT3, HSPB2, CCT6B, DNAJA3, PRDX3, HSPA1L, HSPA5, TXN2, CCT8, DNAJC19, HSP90AB1, GPX3, DNAJC11, HSPD1, DNAJC25, CCT6A, CCT2, TRAP1, SOD1, DNAJC15, HSPH1, DNAJC22, DNAJC5B, CAT, DNAJC24
Column: mmc2.xlsx-STAD-Hugo_Symbol

Genes (34): HSPA14, DNAJC13, PRDX5, DNAJA2, CCT4, DNAJB6, DNAJC5, CCT7, SEC63, HSP90AB1, DNAJC25, CCT3, NFE2L2, DNAJC14, DNAJC21, DNAJC19, GSS, MKKS, PRDX6, DNAJB11, HSPA1L, DNAJC30, DNAJA3, DNAJC2, DNAJC3, HSPD1, DNAJA1, DNAJC15, CCT2, HSPH1, DNAJC27, DNAJC7, DNAJC10, CCT6A
Column: mmc3.xls-crc_dfs_high_low-Unnamed_0
Caption: Data S3. p-values for log-rank tests on overall (os) and disease-free survival (dfs) in high- vs low-expressing colorectal adenomcarcinoma (crc), oesophageal carcinoma (eso) and stomach adenocarcinoma sets (stom), ordered as depicted in Figs. 2A, 2E, 3A, 3F, 4A and 4B

Genes (39): CCT4, DNAJC13, DNAJC27, DNAJC30, DNAJC21, DNAJC2, DNAJB2, CCT6A, GSS, DNAJB11, HSPH1, DNAJC15, DNAJC14, HSP90AB1, DNAJC25, DNAJB7, DNAJC17, DNAJB9, CCT5, DNAJB12, CCT7, DNAJC19, NOX4, DNAJA1, DNAJC24, DNAJC5, PRDX6, DNAJC3, DNAJC9, CCT3, DNAJB6, GPX4, MKKS, TXN, DNAJA2, PRDX5, HSPA1L, NFE2L2, SEC63
Column: mmc3.xls-crc_os_high_low-Unnamed_0

Genes (82): DNAJB7, TXN, HSCB, HSPA12B, CAT, ODF1, DNAJC13, DNAJC2, DNAJC7, GPX8, HSPA4, HSPA5, DNAJC25, CCT8, BBS12, HSP90AA1, DNAJC24, DNAJC28, SACS, DNAJC15, DNAJC21, CCT6B, TCP1, NFE2L2, GPX1, DNAJA4, HSPH1, DNAJB5, DNAJC3, DNAJA3, CCT7, PRDX6, CCT3, HSPA9, NOX4, DNAJC18, DNAJA2, DNAJA1, HSPD1, MKKS, CCT2, DNAJC19, DNAJC11, DNAJC22, HSPA12A, HSPA4L, PRDX3, DNAJB8, HSP90AB1, DNAJC1, HSPA13, PRDX4, DNAJB12, GPX2, BBS10, DNAJB11, HSPE1, GPX4, CCT5, PRDX2, PRDX5, DNAJC14, DNAJB4, GSS, CCT6A, HSPA2, DNAJC9, IFT25, DNAJC30, DNAJC27, HSPA14, CCT4, HSP90B1, DNAJC6, DNAJC5, DNAJC10, DNAJC16, HSPB9, SEC63, DNAJC4, HYOU1, DNAJB9
Column: mmc3.xls-eso_dfs_high_low-Unnamed_0; mmc3.xls-eso_os_high_low-Unnamed_0

Genes (49): DNAJC9, DNAJC14, GSS, CCT6A, BBS10, ODF1, DNAJC15, DNAJC24, DNAJA4, PRDX6, HSPB9, CCT5, NOX5, DNAJC22, DNAJC17, DNAJC13, DNAJB7, TCP1, DNAJC1, SEC63, TXN, MKKS, HYOU1, CCT6B, PRDX5, DNAJC8, CCT3, HSP90AB1, DNAJC27, DNAJC3, DNAJC2, DNAJC25, IFT25, CCT2, HSPD1, DNAJC5, HSPA14, DNAJB12, DNAJB11, DNAJC21, PRDX1, HSPA4, DNAJB2, GPX4, DNAJC4, DNAJC7, DNAJC30, CAT, DNAJC19
Column: mmc3.xls-stom_dfs_high_low-Unnamed_0; mmc3.xls-stom_dfs_high_low-Hugo_Symbol

Genes (92): DNAJC5, BBS10, DNAJC2, HSPA12B, DNAJA1, DNAJC11, PRDX6, DNAJC22, CCT6A, GSTT1, DNAJB11, PRDX1, DNAJA4, NOX1, DNAJB14, SACS, GSS, HSP90AA1, DNAJB2, DNAJC19, HSPD1, HSP90B1, DNAJC14, DNAJC15, PRDX3, DNAJC3, CCT8, DNAJC7, HSPB2, DNAJB6, HSPB9, NFE2L2, DNAJB4, DNAJC9, PRDX5, TRAP1, DNAJC10, GPX4, MKKS, TCP1, HSPA13, HSPA9, DNAJC21, GSTM1, GAK, SOD2, DNAJC17, HSPA14, DNAJC30, NOX5, HSPH1, DNAJC6, HSPA12A, GPX2, SEC63, DNAJC1, HSPA8, DNAJC18, DNAJC24, TXN, PRDX2, DNAJA3, CCT6B, DNAJC27, HSPA5, GPX8, DNAJA2, DNAJC4, DNAJC25, CAT, CCT7, CCT5, CCT4, GPX1, PRDX4, DNAJB12, HSPE1, BBS12, IFT25, HSP90AB1, DNAJB7, DNAJC8, DNAJC16, DUOX2, HYOU1, DNAJC13, HSPA4, CCT2, CCT3, CYBB, NOX4, ODF1
Column: mmc3.xls-stom_os_high_low-Unnamed_0

Genes (122): DNAJC10, PRDX1, HSPA6, NOX4, DNAJC1, DNAJA4, DNAJA1, DNAJC11, DNAJC12, GPX2, PRDX6, HSPB6, DNAJB11, TCP1, HSPE1, DNAJC19, HSP90AB1, DNAJC3, CCT8, SOD3, HSPB9, HSPD1, DNAJB13, DUOX1, DNAJC27, GSS, DNAJC2, DNAJA2, HSPA9, DNAJC5G, SOD1, HSPA2, HSPB2, HYOU1, DNAJC28, IFT25, DNAJC22, DNAJB6, DNAJC5, GPX4, CCT5, DNAJB14, HSPA1B, GSTM1, DNAJC21, DNAJC24, HSPA1A, GPX5, DNAJC15, DNAJB4, PRDX5, CCT3, DNAJB1, HSP90B1, DNAJB9, CCT7, SEC63, CRYAB, NOX3, GPX1, DNAJC16, NOX5, PRDX2, DNAJC14, DNAJC30, HSPB7, NFE2L2, TRAP1, HSP90AA1, DNAJB8, NOX1, DNAJC17, GAK, PRDX3, DNAJC25, DNAJA3, HSPA4, GPX3, HSPH1, HSPA8, HSPA1L, DNAJC9, HSPA12B, CCT2, HSCB, HSPB1, DNAJC18, GPX8, SOD2, HSPA5, DNAJB7, GSTT1, HSPA14, TXN, CCT6A, DNAJC8, DNAJB5, DNAJC6, HSPA12A, DNAJC4, DNAJC5B, BBS10, SACS, DNAJB12, MKKS, HSPB8, BBS12, HSPA4L, DNAJC13, TXN2, CYBB, DNAJB2, CCT4, CRYAA, DNAJC7, DUOX2, HSPB3, HSPA13, ODF1, PRDX4, CCT6B, CAT
Column: mmc1.xlsx-COAD-Unnamed_0; mmc1.xlsx-ESCA-Unnamed_0; mmc1.xlsx-STAD-Unnamed_0
Caption: Data S1. Correlation co-efficients for paired gene co-expression in all colorectal adenocarcinoma (COAD), oesophageal carcinoma (ESCA) and stomach adenocarcinoma (STAD) sets, ordered as depicted in Figs. 1A, 1C, and 1E

Paper: PMC6859565
